Paper: PMC11056546 (part 3 of 4)
Source: Rummagene, which extracts columns of genes from supplementary tables. Genes are given as human symbols even where the study used another organism, and not in the table's order.

Column: Table_1.xlsx-Supplementary_S1-Unnamed_8
Genes (1957): PPP4R3C, IL10RB, RAB5C, DTL, APOBEC3A, PEAK1, COX6A2, DOK1, PLBD2, VAMP8, CD4, ZWINT, CD72, MTSS1, SNX5, POC1B, VAV3, SRGAP2, SERPINB13, SULF2, TIAM1, ARPC1B, CFTR, TP53AIP1, FCGR1A, SNAPC4, FANCD2, RPS6KA1, TGFB1, MGAT4A, GNAQ, CYRIA, PIK3R5, CD5, STAR, LNX2, LMO2, C16orf46, PLAG1, TMEM204, FAM174B, SRGN, HPSE, EIF4ENIF1, CDS1, SPACDR, SLAMF1, ADAMTS12, URGCP, SLC9A7, ARHGEF2, COLEC10, EMSY, DYDC1, STARD8, CAMK2D, MIP, DNAJB7, TMBIM4, KCNN4, ARRDC2, RNASEK, IL18RAP, XKR5, HCN3, IFI27, SKA1, MYL2, REXO2, PCDHGC5, ALPK3, ZC3H12D, SLC6A5, SCIN, CYTH4, METTL8, OR5K3, MKNK1, CXorf65, IRGQ, DAPP1, TNFRSF9, ZNF189, SLCO2B1, EXD1, DUSP10, ARHGEF26, CDC5L, TTYH3, AQP9, LPAR6, H4C6, PHLDB2, PCDH15, RUMY4, DENND2D, GAN, NUPR1, TMEM38B, TMOD4, OR4K13, COL11A1, CCR1, ZXDB, SDC3, KRT5, LGALS3, PRKX, LGALS1, H4C11, LCE1B, OR2AG2, TRIM43, OSTF1, IFITM1, NEIL3, SULT1A3, SMG7, ADPGK, MED12L, IRX5, HS1BP3, S100A1, CXCR2, OR2D3, ANKRD34B, MICAL3, FSCN3, RGS10, CCL18, KIF4A, HENMT1, MYOM1, OR14A16, PKD1L1, ARIH1, ITGAM, OR2L3, GMIP, ASS1, HJURP, TRPA1, KIF15, PTPN11, DCK, AGBL2, NEK2, RAB8A, NES, RNASE9, ANAPC13, STOML1, ZNF586, LILRB4, ST8SIA1, CDCP1, TPSAB1, KRT75, CALML4, CLDN4, TMEM156, H2BC15, OR5D18, FTL, VNN1, ATP6V1D, CENPU, OR9A2, CHST15, DNMT3A, NTAN1, ITGA6, ARG1, SRGAP2B, ADAMTS2, CRTAC1, CFAP251, STKLD1, OR4C3, MMP14, ZYG11B, AGR3, BCAP31, OR5C1, HAVCR2, MUCL1, WWP2, H2AC21, HOXD8, RPL3, AMELX, CST3, DNASE2, CST7, S100A8, TIGD7, SLC4A10, KRTAP19-8, CORO1B, NUMB, EVI2B, PACS1, HRC, SYDE2, RBFOX1, WIPI1, PITRM1, CCDC87, OR56A5, FLG2, TUSC3, ADAMTS18, SLA, RIPK3, CETN1, MYO7A, AMPD3, HARBI1, MS4A6A, CARD6, PCED1A, USF1, MYO1G, LCP2, RAD51AP1, CCL19, KLRC3, SIX1, TAS2R1, WDR76, DEFB131A, TCIRG1, TLR9, FABP5, MAPK13, HSD17B6, PROK2, TXN, CT55, KYNU, MTHFD2L, ACP2, TP53I3, AADAC, RASSF2, RAB34, SASH3, ZNF454, HESX1, PLAA, CLDN15, SPINT1, OR7C2, NPL, BLVRA, MMP7, AXDND1, NUDT5, TTK, EMILIN2, RAD51, ZNF77, PCDHB3, CD300C, H1-6, ASXL3, PRKCB, RUFY1, SNX2, TGM1, P2RY12, IQGAP2, MICAL1, DSP, CNRIP1, TMEM200A, OR2T11, KLK11, SP140, ADAM28, NSUN7, CLEC2B, XCR1, RAB13, ZBED5, APOL3, EEFSEC, HOXC9, RPL15, RPL30, APOC1, TOX, INS-IGF2, CAVIN3, KCNH7, TEKT3, OR6C1, LTB4R, GSG1L, KIF14, HRG, TBC1D8, SOCS7, H3C10, CDKN2A, PKP4, DRAM1, ZP4, ADCY7, CDH13, KATNAL1, TENM2, EBI3, PHGDH, DEFB128, FGF9, NARS1, CFAP46, CLEC12A, TLCD4, POLR3B, HMOX1, NFE2L3, GNA15, RBFOX2, ATP10A, SLC4A9, OR8B3, CD86, TBXAS1, CORO2A, DDIAS, ABCD3, CALCRL, OR2W1, KEL, ACP3, RBP7, CTAGE15, GATA4, RNF103, ECM1, HS3ST2, LHFPL5, VDAC2, WDR81, TREM2, FMN2, DOCK8, CPB1, ACTC1, ACVR2B, PLPBP, MFSD1, IFNA6, PGRMC1, NIPAL2, KIAA0930, FAM171A2, P2RX4, LGI2, MYO5A, OR4C11, PDHA1, FAIM2, PTGES, ID2, CENPF, ESRP1, RBM15, CAPN11, MYO1F, RBM24, CLEC14A, VOPP1, CENPK, GNAI2, CLDN10, SLC66A2, PIM2, BUB1, CMTM1, TNFRSF1B, H3C13, DEF6, FAS, FHAD1, GBX1, SKA3, SPNS3, KIRREL1, SLC68A1, NLGN4X, REEP4, BCL2A1, CPNE2, PDLIM2, ANKDD1A, CRP, CD68, CYGB, CD160, LMTK2, CNPY3, BTBD16, OR2H1, PIRT, LY75, C1QTNF6, ARHGAP11A, SQOR, ABCA12, ARL10, DCAF4L2, SLC35F4, CTSZ, IGFLR1, ASB1, RP9, XPNPEP2, FLNA, BMERB1, IFNGR2, CYP2S1, MYOCD, ANKRD1, NFAM1, PCNX4, CBR3, CCL23, MYL11, NMRK1, ZNF395, TOP2A, EPHB6, MMP12, SENP2, ZRANB1, SATB2, STAB1, ST6GALNAC5, ABHD15, TMEM45A, PLAAT4, UCP2, SLC9A2, PIP5K1A, SLC24A4, LPL, CRIP3, OR7A5, BTBD9, KIRREL3, TRIM24, GUCY2C, PPP1R9A, RAB8B, C1orf210, STON1, TRIM64, MASTL, OR5B12, LITAF, CRYBB1, TCP10L, HEPACAM2, NEU3, HS3ST5, LRGUK, RABEP1, UBTF, CASTOR1, RNFT2, VNN2, H2AC13, ADAMTSL5, CDC20, LRRC25, DNAJC5B, HAND2, PEPD, TICRR, TMEM176B, LGR5, FUCA1, SLC35H1, PLA2G12B, SUGT1, OR14I1, ENDOU, RGS18, KRTCAP2, LAIR1, HLX, GATA6, DEFB136, EPB41L3, PLAC9, RBP1, DTNA, APAF1, ANKH, ATL3, CD53, ADCY10, WIPF1, NDC80, LYN, EXOG, NABP1, SH3BP1, MCTP1, SLCO1C1, TACC1, CCNE2, RNF130, OTULINL, ARHGAP9, KLHL6, CLEC4D, SORBS1, ANKRD20A1, CHTOP, MYH15, FAM20A, SPATA31F1, NANOGP8, PLXND1, CYP2J2, SPAM1, MKRN2, H4C16, TNFSF15, INSL5, MATK, TRPM1, B4GALNT2, ARHGAP11B, H1-5, PPARGC1A, ROR2, DGKG, TESK2, OR11H1, PACSIN3, MAFB, HSF5, IFI30, ZNF804A, AKAP5, IBSP, CEP152, SLCO1B1, PTPRO, STEAP1, BRDT, PSMB11, H2AC16, CDKN2C, TMSB10, SP100, LIX1, PLCB2, LOXL3, PLA2G2C, C20orf173, CCDC177, OR13C2, ST14, FFAR2, RGS1, INF2, MYH7, CD80, HIGD2B, KCNK10, ZNF124, BCAT1, MKI67, CBX8, AHR, PKD1L3, NCOA7, PRC1, PLEKHO2, SPATA12, ADAM8, LAMB1, MT1F, MERTK, HCLS1, ADTRP, RASL11A, TRIM38, TEX55, SERPINA1, WHRN, C1QB, NRGN, SRL, TMPRSS6, KCNJ15, CDHR1, CLEC4E, SOAT1, IGSF21, MACC1, GFRAL, SYNM, IGF2BP1, SFXN3, CTSE, FNDC7, PTGER2, SCML4, PTPN22, OR5L2, PSMC1, SNTB2, BMF, RILPL2, FASTKD2, CXCR1, HPD, H2BC21, RPE65, DPF2, IGSF6, CSF1, GABARAPL1, ADGRG6, RNH1, TRPM2, ADCY6, VTN, KCNQ5, SP110, ARL4C, HAUS1, CCDC196, SMAP2, CXADR, SLC25A4, TMEM150B, CPA5, DEPDC1B, SLC28A3, C12orf60, COX7B2, SLC2A2, KIAA0319, CDKL5, FAM111B, SPATA45, PRAME, SYK, SCN8A, MARK1, FANCA, CDCP2, ANKRD18A, ZNF707, WDFY4, ATP7B, ASH1L, LXN, VWA3B, EFCC1, DCX, RNF138, NXPE2, TCF19, OR10G2, LMF2, IL10RA, PGA4, GPR132, CGN, BSCL2, EVI2A, DPP10, OR51F2, PRKAA2, DSE, PCLAF, IL7, CFP, OR10H2, RAB6C, TCAP, LILRB1, GLS2, HAS1, BIN2, ITSN2, IRAK3, OR6C6, ARL5A, LCE3D, PIK3CG, ACTL8, FANCI, ZMYND11, WWC3, PRKAB2, MILR1, MS4A4A, SLPI, GOLGA4, IQGAP3, KMO, STK17B, RAP1B, PKIA, STIL, OR1Q1, GIMAP4, OR4C12, ABHD6, TIMP3, MYL3, PRDM7, TKT, OBSCN, CD300A, BTK, CTSH, MTCL1, ETV1, OR7G3, PGD, CGAS, ZNF587, PLXNC1, ADAMDEC1, MGAT5, BNIPL, SMIM21, ZNF112, H2BC14, MRC1, CCDC40, FSTL1, CNTROB, KRTAP5-5, LRRC47, HAP1, VLDLR, CFAP47, ESRRG, MOCOS, FOLR2, CD200R1, DOCK2, CD33, GPHN, LY6E, KRTAP9-1, KRABD3, MYBPC3, OR5B17, CSF1R, IL2RA, TIGD4, IRF5, FBXO21, CENPW, MRGPRG, CFAP161, NAGLU, SPATA16, USP13, MR1, GALNT3, RBL1, DAB2, PTBP3, EPS8, TBX15, SPMIP4, TOX3, ZMAT4, HOXC6, KLHL34, MAGI1, PTK2B, GRAP, ZNF581, ASF1B, AWAT2, ARFRP1, PSTPIP2, OR10A3, QKI, TRIM21, VMO1, TAP1, IGSF9B, ANK3, RICTOR, DIAPH3, RNF166, ALKBH1, BCL7A, ZFP36L2, C22orf31, CD37, DPEP1, OR13D1, MELK, SMCO3, PLGLB2, SRD5A2, PLCL1, P4HA1, DISC1, EIF2AK4, GCNT4, STMN2, A4GNT, ACOT12, C16orf54, CLSTN3, SLC37A4, OR51E2, PSEN1, FGFR3, CSF3R, RSPO1, NAALADL1, ALDOB, CD180, FYB1, HORMAD1, ITGA9, UBE2E2, SELL, ALOX5, CD1A, RNF150, DNAJC18, ATXN7L2, SYT9, IL13RA1, ESRRB, COL6A1, H1-3, PYDC2, OR2G3, IGSF22, RIT2, EFHB, CELA3A, KCNQ2, SDC4, CLDN6, HROB, HACD1, PTPRJ, ZNF385A, TREML1, KRT3, SORBS3, RENBP, SEMA3B, C6orf58, CCN5, TIGIT, EARS2, ATP11C, CDC42SE2, MS4A7, CLEC4G, GTSE1, SPIRE1, DENND1C, LENEP, RASGRP4, REG1A, NUSAP1, PLSCR1, PRKCD, BPIFB1, H2BC9, GPX1, RBM28, BNC1, CYP2C9, TBC1D9B, SLC25A36, AQP10, MMP13, APBB1IP, FERMT3, S100A4, CDH2, PDLIM1, CNIH3, DIAPH2, RNF135, CDH1, TTC7A, NUP42, IRX3, CIDEB, CCDC138, PLAGL2, MYBPC1, UPK1A, CACNA1C, ADGRL2, SHTN1, RALGDS, PPT1, ANKRD17, SGTA, ERMN, CAMKK2, B4GALNT3, NRG4, RMND5A, OR4F17, UNC93B1, CAMK2B, FLRT3, HAS3, LIN28B, EIF3A, MMD, PFDN5, FCGR2B, POU2AF2, TLR1, HOMER1, APOBEC4, PTAFR, HAO1, CSF2RB, CERS3, PIK3AP1, H2AC8, HELLS, OXNAD1, IRAK4, AKR1A1, PSMB10, HES6, MMP3, ADGRG3, HILPDA, TBX20, CTAGE4, WWC2, MOB4, ZMYND15, FTH1, CPA4, CASP5, GNS, PLTP, KHK, SLC7A7, PRR11, GNPTG, YBX2, ACE2, KCNE3, NEBL, RIN3, TDO2, DDX24, HOMER2, MEA1, DEPDC7, ST8SIA4, GSDMA, ANLN, C10orf62, ARL11, CUX1, ALOX15B, KCTD9, BUB1B, GATAD2B, CTSL, MBOAT2, TAGLN, IL31RA, ASPM, EAF2, STEEP1, OR2A2, SLC29A3, CEP55, ADCK2, SLC15A5, CAPZA1, UBQLN3, LPAR1, RNASE6, CENPE, LILRB2, H3C8, NCF2, PGLS, ZNF280A, GMNN, STK32B, HOXB2, ZP3, ESCO2, LGALS9, H2AC11, DNAH11, GPR34, HYAL4, OR4D2, H3C3, ANXA1, CDH3, DTHD1, BLVRB, ATP8B4, CPM, IL23R, NPR1, GDF5, NDUFAF4, IP6K3, AIF1, ZNF507, NOVA1, BTRC, FBXO31, CNP, TLR2, CCNB1, CALHM5, ADAMTS5, CD300LB, TALDO1, ACSM6, RGMB, CNOT12, LRRC63, SPTLC2, GBA1, DNM1L, COXFA4L3, GIGYF1, PAPSS1, DEFB104A, ADAP1, RUNX3, MAP3K4, TAS2R7, STX19, KIF20A, OTUB2, SYNPO2L, NME8, OR6C3, ARAP1, IKBKE, APOL5, CNOT11, TIGD6, CPA3, PLEKHA7, B3GALT5, CAPG, ANXA8L1, PADI2, SNAI2, LILRB5, SIRPB1, PDC, ARSL, DES, SMIM23, CMTM6, NEXN, DYNC1LI1, OR13G1, LCP1, PKD1, H4C13, BTNL2, CEP70, MAPRE2, PBK, BZW2, SNX10, ARHGAP17, ITGB1BP2, SH3BP5, NPHS1, DMXL2, TMEM26, SDS, SLC15A3, TFEC, ELMO1, MTUS1, RNF144B, DPYD, ZNF185, BACC1, TNR, NPC2, DOK7, PHACTR2, REG3A, IRF8, OSBPL6, C1QC, TIPE2, SCG5, MYEF2, GIPR, GAPT, SGCA, LY96, SMARCD2, TMEM117, CFB, TASL, CDC25B, RAB18, SCARB2, TRPV4, SLC2A9, CORO1A, SLC18B1, MAFK, ACP5, C5AR2, SREBF1, TENT5A, PDXK, ARHGAP30, FAM110A, CFAP52, CDCA5, C5AR1, F11R, MCUB, DAPK2, PKDREJ, LOC400499, OS9, IRX6, MMP24, S100A11, RPTN, SFT2D2, PDLIM5, OR2A12, ENO3, BASP1, H3C1, USP46, TRIM14, PPP6R3, APOBEC3B, LIPA, AJAP1, HP, KRT19, CYP3A4, CSRP1, FKBP15, CIT, GPR22, MRGPRD, RBM46, ARHGDIB, C1orf21, FLI1, MBTPS1, CD9, KCTD12, LYZ, SYT4, FGR, GIMAP2, SSX3, GSK3B, PPM1N, FGB, SH3TC1, PSTPIP1, H3C7, MARVELD1, F13A1, PPP2R1A, BIN1, COL23A1, RP2, ACKR1, RACGAP1, AP1M2, RESP18, LAPTM5, OR4F15, ZKSCAN2, MYOM3, DUSP26, RUBCNL, SNED1, GAPDH, MTPAP, FBXL13, LY9, IL18, GALNT13, TNFRSF14, CD40, SPIC, MSLN, CCDC18, SS18L1, SNX29, OR7G2, CTSC, MCOLN1, VASH2, ZAR1, AVPI1, TBC1D22A, INSRR, ZNF544, MBOAT7, GPR160, TYROBP, C1QA, PDGFRA, ZC3HAV1, TPD52, GRIA2, TMEM60, ACAP1, TLR5, C9orf152, MFGE8, MFN2, ITGB1BP1, A2ML1, POLE2, VAT1, OR2B2, TSPAN18, NLK, PKHD1L1, DMD, HPGD, CDH17, HERC3, RBM47, GRB2, RXFP1, NEIL2, CDIN1, HPSE2, RASGRF1, LHFPL3, FMNL1, ZNF860, GPR20, NOD2, CARD10, PTCHD1, PARVG, PCDHB2, SLC39A12, RASAL3, NTNG1, OSBPL5, CASP8, CD84, PPFIA2, OR8B4, UPK1B, SVBP, MCM5, OR8B2, IL15, SLC22A7, WBP1L, RAP2B, COTL1, CACNB3, PKP2, DMRT2, ASPHD1, ARFGEF3, DAB2IP, TYRP1, PRPS2, DENND5B, HSPA9, SLC28A1, CYBB, ATXN2, REC114, TMOD3, AOAH, TSC22D3, SGO1, FMN1, IL4I1, NECAP2, TMIE, DIPK1A, UBE2A, SIGLEC6, PNLIP, TRMT112, CETP, PMEL, TPX2, LYPD4, ELN, FBN2, BRICD5, LY86, RLN2, EVC2, H3C12, CTBS, OXCT1, ACTL7A, NUF2, NCAPG, OR8G5, SHOX2, GNG3, IFI35, ITLN1, SLC31A2, THEMIS2, PLPP4, CCNA2, POTED, ORC6, ABCB5, PRRG4, ACTN2, OR6C2, KCNJ16, PAK3, RASGEF1B, TMEM31, CPEB4, ADAM18, RPA2, CLEC6A, DNAJC21, SVOPL, CTDSP2, TMEM179B, TOMM70, GFM1, USP28, NUAK1, CNN2, GCSAML, ZSWIM1, FCGR2A, CMYA5, LASP1, POLR2B, TMEM243, CKM, NUAK2, ARHGAP45, PSMA1, MEGF9, HBEGF, SIGLEC1, SACK1A, GIMAP5, TRPM8, SPIDR, PTPN7, HCK, TNFRSF17, MPEG1, ALS2, DCLRE1B, PARP4, NAGA, OR4F6, ABCC11, TTN, TCIM, MLKL, SPC25, INSR, CD300LF, OR4A16, MAP3K8, ZFR, ZBTB47, MTFR2, PGM5, ZSCAN20, FILIP1, IFNAR2, MPZ, CRTAM, GABRA4, RAB42, ST8SIA3, MSI1, RNF13, PILRA, UBAP2L, OIP5, HOOK2, ESYT2, ACSS3, SCEL, ATP6V1A, MYRF, TMEM106A, IDH3A, H4C12, CKAP2L, PROX2, ACTG2, MSI2, NLRC4, ZCCHC18, ZWILCH, SLC16A1, CCSER2, SLC4A3, RCAN2, HSD3B7, UST, ZNF672, SKAP2, RBM10, GPR65, ALCAM, LST1, PAX4, SLC17A6, NETO1, TACSTD2, RDH16, NLGN1, BICDL1, MTRFR, MACF1, DNAH8, ITIH3, CYBA, SLC39A11, LHX1, HOXA9, IBA57, DOCK10, KBTBD12, CTSB, LGSN, HMMR, FLVCR2, CCNB2, LCTL, SPIB, CD14, DLGAP5, GPR12, TLR4, FABP3, PPM1M, RAC2, TLR6, POTEC, LGMN, LAMP1, BRCA2, NDUFA12, PRAMEF12, ZNF8, C3AR1, ISCA2, PLLP, MC2R, SLC34A2, PLEK, PTPRC, H3C15, RTKN2, FOXN2, CAP1, FGD3, MAP3K1, CR1L, AKR1C1, CMTM3, ELOVL7, MEI1, GPR82, UQCC4, DNAH12, MUC16, ENKD1, RRM2, SCGB3A1, HACD4, ADAP2, TSPYL4, CNTN6, IBTK, TMEM79, UGT1A1, ARRB2, OR6K6, SNX6, UPK3B, RTN1, FAAP24, UNC45B, CD109, MESD, RAET1E, SRD5A3, RCBTB1, GGT7, CARD11, SERPINB10, PDE4DIP, MAPK3, TIMD4, CYB561A3, RBPMS, ATG7, TBC1D10A, RPL3L, HAVCR1, KIF18A, SELENOM, ANKRD13D, CASP6, ITGB2, CD52, CTSS, TFG, KIFC1, SLC12A8, TRIM59, OLFML2B, GCNT1, ENTPD2, LMO7, TNNC1, EMX2, SVIL, OR3A3, ZBTB38, GCA, PMFBP1, PDLIM3, TP53BP1, ASB18, GINS1, HCST, RC3H2, CENPI, PLEK2, PLB1, ADRA2C, SIGIRR, CCDC181, LILRA3, SLC11A2, ART3, SMCP, H3C4, TBC1D16, DEFB130A, TMEM35A, TADA1, RAG2, GDF3, NUP210L, SHC3, TMC8, IQGAP1, CLIC2, SLC8B1, LAMA2, ST3GAL5, SELPLG, OR8B12, DCSTAMP, WDR88, BAAT, PTPRR, ALPK1, RNPEP, ADGRE1, NDUFAF7, TTC39C, SPINT2, PAQR9, TBR1, GRINA, PGA3, ZNF827, BIRC3, RNF125, HGSNAT, STAM, LILRA1, SCIMP, POTEB, XRCC1, SLC16A10, PADI6, MS4A12, OR5A1, PLK1, DLK2, ARHGAP26, NEK6, OR2J1, WAS, MEP1B, GALNT18, MOV10, LGALS9C, H3C2, ULK4, TFCP2L1, CASP10, EMB, ITGAX, VAV1, OR14J1, MVB12A, KIF11, A2M, NOAZFP, ZNF217, CT83, TIGD2, YME1L1, AKAP13, SUSD2, HTR5A, RAB39B, NCKAP1L, TNNT2, CTRL, KRTAP20-1, VAC14, HDLBP, TMPO, SPI1, GUSB, MYOZ2, FBP1, LGALS9B, PYCARD, LRP2, LAP3, UBD, RFNG, SLC24A2, PLA2G4A, CEP128, ANGPTL2, TLR8, NOX1, H3C11, ALOX15, TMC2, CDK1, ZNF75A, HHEX, DSC3, STAT6, MAS1, TSLIG3A, PSD4, OR5AS1, AKAP6, OR4S1, SIRPB2, CST11, RETREG2, DEFB134, FCGR3A, CTAGE6, PRKCSH, ACRBP, GSTA2, GINS2, SLC26A8, NCAPD2, KLHL5, GHRH, SRI, CARD16, CALHM6, CYTH1, MPZL2, TNFAIP8, MLIP, PTPN6, SLC12A2, ATP6V0D2, ITGA4, GRM2, NCAPH, GTF3C1, CLEC7A, DTX3L, CIMAP1B, TYW3, PCMT1, KCNJ6, NRROS, NCF4, ATP2B2, TMEM95, OR8H2, MXD1, GLIPR1, CADM1, TMEM18, CLDN1, PAM, IL12RB1, RFFL, NR6A1, ESYT3, MSR1, IFI16, ZNF229, ZNF732, RNASE1, DAPK1, VKORC1, CDKN3, DFFA, WNT8B, LURAP1, OR5A2, TRIM54, KIAA0513, CXCL13, DDI1, DOCK11, BDNF, OR4X1, TM4SF19, MAN2B1, CABCOCO1, ABHD3, DNASE2B, ANKRD22, RIC3, MYD88, FPR1, TMEM176A, CDC45, OR52B2, VAMP2, TMEM154, MGAM, TNNI3, SLCO6A1, SLC6A13, MC5R, GPR108, HLA-DOB, RAB27A, PIK3CD, CR1, CHIT1, AZI2, TMOD1, UBE2G1, PCDH7, CD1D, SLMAP, TDRD6, CLIC5, LAX1, APOE, FAM9C, ST8SIA2, PRKD3, CXCL16, IMPA1, KIAA1614, RAB27B, AHNAK2, KIF21A, TYMS, TSPO, SPAG5, PTGER4, GAS2L3, FGD2, EDDM3A, LGALSL, ALPK2, HSD11B1, SAMSN1, KIF5A, REDIC1, PTEN, DDIT4, SLC26A3, JRK, RBPJ, BMP2K, CFAP298, KIF23, XKRX, PLA2G7, TAT, GCK, SUCNR1, WDR19, NMI, USP50, AFAP1L1, IKZF1, SLAMF9, GREM1, TGFBI, AP1G2, HABP4, TTLL6, CD28, CASP4, ERICH5, UBN2, FCGR2C, CSTB, PGA5, HAL, FAR2, OR5D16, EYA3, LDHAL6A, CLDN7, OR14A2, MMP9, MEX3B, CRNN, KNTC1, SH3BGRL2, CLCN3, PCK2, DNAH14, DOK2, HOXC10, BBOX1, RAB11B, SOBP, TRIM63, KIFBP, GPR153, OR4K2, SMIM43, SLC27A3, GLMP, BRIP1, ARHGAP4, SLC37A2, GMFG, LRRN4, MYO1B, APOOL, FPR3, PDPK1, TANC1, PRKAR1A, PARPBP, KRTAP5-2, TPD52L3, AKR1E2, TGFBR2, EYA4, H2BC13, ZNF665, ID4, STAP1, USP25, CMTM7, CSF2RA, CLEC10A, PFKFB4, ANXA8, GLB1, ENTREP1, EPGN, RAB31, GNG10, TEX11, SUMF2, CSTA, PAGE4, TMEM123, SLC30A7, INPP5D, BCL9, C5orf22, ZNF106, SLFN11, STXBP2, FCER1G, PLA1A, CA12, MAST4, CARHSP1, ZC3H8, KRTAP4-5, LILRB3, SH2D1B, SECTM1, SLC1A2, LRRK1, ST18, MAN2A1, CUL4B, GPR183, TERF2IP, UBXN11, ARHGAP18, TTLL13, HIGD1A, CLCN6, KNL1, SEMA4A, GP6, GRN, PDE6A, NIPSNAP3B, UBASH3A, PTPN18, TNFRSF21, SLAMF8, ARHGEF38, FOXM1, C2, NDUFB4, MNDA, FAM135B

Column: Table_1.xlsx-Supplementary_S1-CellAge_Genes
Genes (370): HEPACAM, VENTX, MAPK14, CHD5, PRKCD, HSPA9, RARB, TLR2, NEK4, CCL2, EWSR1, ENTPD7, SALL1, FOXP3, GJA1, STAG2, KNDC1, FBXO31, TP63, NOX4, BLK, NOTCH1, PML, RASSF5, HRAS, CDKN1B, CEBPB, PTTG1, CCN2, JAK2, SOX1, MOS, STAT5B, ETV6, BTG2, CDK5, GKN1, MAP2K7, CXCR2, ETS2, AHR, GADD45G, SRSF1, ESRRB, NFKBIA, ATG10, IGFBP3, YPEL3, RPTOR, MAP3K14, XAF1, SMURF2, HMGA1, TP53BP2, PRKD1, GNG11, WNT5A, LPAR1, SPARC, HOPX, E2F1, CDKN2B, PNPT1, TP53, NQO1, LY6D, IGFBP5, PI4KB, GDF15, RPS14, CTNNB1, SPOP, SREBF1, TP53BP1, CD82, DYRK1A, GRK4, ARRB1, ARF1, MST1, MAPKAPK5, EHF, MOB3A, CREG1, ATF6, UBTD1, PAK2, SIAH1, HMGA2, PROX1, FOXO4, SERPINB2, SLC5A2, ARID1A, SOX2, CARF, STK4, SORBS2, FOXA1, RELA, PEA15, DAO, SFN, MATK, RNASEL, BCLAF1, PINX1, RPS6KB1, ERBB2, XPO1, TMEM9B, DHCR24, WNT16, PDCD10, IL1R1, CEACAM1, RBP1, POU3F1, PURB, MAPK12, AAK1, MME, FOXO1, KEAP1, DLC1, ITPR2, LIMK1, IRF1, LAYN, PCGF2, CDC6, TAGLN, FANCD2, MINK1, TXNIP, TIGAR, E2F7, AR, MAP3K5, PGR, SLC13A3, TLR10, MARCKS, BTG1, NINJ1, NRAS, ZFP36, HBP1, GRIK2, ROMO1, DUSP1, FBXO22, NLRX1, PRODH, STAT5A, BCL2, RBPJ, FASTK, SSX2, HIRA, ITGB3, NRSN2, IRF3, ATR, ADCK5, IL1A, PLA2R1, HK3, KCNA1, SOX5, CD34, ABI3, GEMIN2, STAT1, BRAF, NDRG1, ASF1A, MAD1L1, TRIM28, TLR3, RBM38, SUMO2, TOM1, BMP4, DHRS2, DMTF1, MAP3K7, CDKN2AIP, EGLN1, EGR2, RB1, NDST2, MT1G, TOP1, MCRS1, ING1, ENG, CCN6, ERVW-1, ABCB1, SOD2, PEX19, TBPL1, CASP2, RASSF1, FBXO4, NOLC1, DPP4, PIN1, TGFBI, PPP2R1A, TP53INP1, CHEK2, EIF2AK2, MEN1, GATA4, PMVK, ATXN10, SELENBP1, CDKN2A, STAT6, RPL11, CDKN1A, IL6, SMARCB1, IFI16, ING5, AXL, POU5F1, IKBKG, VCAN, ARPC1B, PDIK1L, RBL2, RAF1, NCAPH2, PPARG, PPP2R5A, HIPK2, AGT, STK32C, ATRX, KAT5, SYK, IGFBP7, OTX2, KDM6B, RTN4, BRD7, SFRP1, SMAD3, FGFR3, STK40, TYK2, CDK18, SLC31A2, NUAK1, PHB1, DDB2, ULK3, KLF4, MAP2K2, CXCL1, ETS1, BIN1, RELB, MAST1, IFNG, ARID1B, MVP, RBL1, ING2, ATRAID, CDK5R1, BCL2L2, PIM1, SIN3B, MCU, EP300, PITX1, CHEK1, CDKN1C, ARID4B, PDZD2, PAK4, CPEB1, MAPK1, TOP3A, ITPR1, PEBP1, IRF7, ORAI1, CAPNS1, MDP1, SPI1, PDPK1, CHUK, GRK6, STAT3, NOX1, ITSN2, RRP8, NADK, GNMT, FGFR1, ZCCHC10, SMAD1, EEF1E1, BAP1, METTL14, MXD4, MAP2K1, MVK, ERRFI1, NF2, CLCA2, MAVS, BMPR2, PIK3R5, TNFSF15, NOTCH3, LATS2, MEOX1, PTGS2, HNRNPC, SMAD5, ITPR3, CKB, ALOX15B, MNX1, AKT1, JUNB, ABI3BP, SP1, SPIN1, PLA2G2A, PDGFB, ITPK1, BNIP3L, CCND1, ARG2, IGFBP1, CAVIN1, USP28, ITGB4, ITPKB, SERPINE1, SIK1, MAP3K6, IRF5, MAP2K6, OGT, PBRM1, MORC3, BHLHE40, ACKR1, WIF1, HTRA1, SUMO3, ASXL2, EID3, FASN, SOCS1, RAP1GAP, TGFB1I1, CAV1, CYBB, PRKCH, HDAC1, RUNX1

Column: Table_1.xlsx-Supplementary_S1-Unnamed_12
Genes (474): KRT19, MRTFA, PPP1R13B, HYOU1, PRMT1, TLR8, AGO2, CIP2A, TBK1, DKC1, KDM5B, TRDMT1, MTOR, EPHA3, TRPM7, MIF, HMGB1, CTSB, ALKBH3, SLC52A1, WNT2, G6PD, RRM2, HSF1, RBX1, PSMA2, NSUN2, PHGDH, HJURP, DUSP6, MYLK, HS2ST1, RASSF4, DEPTOR, MED12, PTPN6, HMGCR, DNMT1, ZEB1, NCAPG2, SAT2, EIF4G2, WWP1, NACC1, FOS, CCNB1, TEAD1, BECN1, TFDP1, JUN, RACK1, ATP6V0C, STUB1, ATP6V0A2, CBX7, MTHFD2, KDR, MUS81, MAGEA2, FLT1, BCL6, DDIT4, HOXA9, SOX4, CYB5R3, GTSE1, RAD23B, NR1H2, CDK1, MDM2, ERCC1, STN1, HDAC3, GRPR, SMG1, FBXW11, YBX1, FSCN1, HAS1, TYMS, SMARCA4, RNASEH2A, ILK, NEK2, TEAD4, HIVEP1, CHAF1B, MAPK9, SRSF3, PATZ1, UBE2C, PRKN, ZNF207, INCENP, DIDO1, PLK1, DPY30, MYC, CBX8, SENP1, CYP26A1, LAMP2, ARID3A, KIFC1, CTNNAL1, DICER1, HDAC2, RBBP4, GRN, GMNN, CSNK2A1, MYCN, ATF7IP, EZH2, CUL4B, MKRN1, RECK, SOD1, TBX2, MCM7, TGFBR1, MECP2, HSP90AA1, MMP7, KDM1A, SRC, RECQL4, ANLN, UBE3A, KDM4C, PRMT6, TERT, RAN, DUSP16, MAP4K1, NF1, HSPA2, HAUS4, AURKA, PPM1B, HSPB1, ATM, GSK3A, TFG, ALDOA, SENP7, TRRAP, CDC7, CRISPLD2, WEE1, ME2, TIMELESS, SAMHD1, HMGB3, ABCC6, SMC2, TERF2, BAG3, AKAP4, LIMA1, LCN2, MSN, CDCA2, DHX9, CDK2, MYD88, SETD1A, PTK2, WSB1, IRAK4, PPM1D, SIRT2, ATG5, FDPS, AKT1S1, PRKDC, MET, MCM3AP, PARP1, NEK1, CIT, NANOG, CCND3, ACLY, RHOA, DUSP3, HNRNPA3, SNAI1, PAX8, NBN, EGFR, NBR1, TPR, FXN, RRAS2, MDC1, CENPA, NUTF2, SPAG9, PSMB5, RBP2, LBR, APEX1, ESR1, NFE2L2, NEK6, PDCD11, CKAP2, PLD2, DUSP21, BCL11B, FXR1, SYT7, RRM1, TRPM8, MRTFB, RACGAP1, ZMAT3, AKR1B1, MEIS2, YEATS4, GSK3B, NAMPT, TWIST2, CNOT6, NUDT5, PSMB1, SRSF2, ZNF148, RCC1, P3H1, PARK7, PPARGC1A, NLK, SMARCD1, FERMT1, EIF2AK3, TRA2B, CTH, ILF3, HSP90AB1, ATF3, ENDOG, EPHA5, P2RY14, SUV39H1, TNFSF13, TP53I3, CLU, ELOA, GPC3, BRCA1, USP1, CDCA4, CBX5, WT1, CLPP, RAD21, DGCR8, BAZ1A, IL24, RAPGEF4, TOPBP1, ME1, LGALS3, SIRT3, MORF4L1, CDC25A, POT1, SMAD2, BUB1B, PRKAA2, AGR2, CALR, KCNJ12, OGG1, CDK4, MCAM, ATG4D, ZNF217, CBS, SKP2, LOXL2, KL, LIN9, BCL2L1, UBE2V2, GAPDH, ID1, GGCT, PDCD4, SIRT6, DDB1, SPHK1, RRM2B, NUAK2, CDK2AP1, COX5B, ACER2, CPT1C, PES1, TXN, AKTIP, NEK9, OPA1, MAF, RUVBL2, BRIP1, MDH1, TACC3, BUB1, LPAR3, ZDHHC3, PYGL, BRD4, VEGFA, CLSPN, LATS1, NEDD4, CNOT6L, BTG3, BMS1, NHEJ1, CTSD, TWIST1, SIRT7, DIRAS3, RRAD, CDH1, FBXO5, MTDH, SMAD6, MARCHF5, KIF11, BIRC5, NFKB2, ATG7, DDAH2, PELP1, DTL, MAGOHB, FOXP1, HSPA1A, CD28, HDAC4, ALDH2, ANAPC1, PINK1, TGFB2, AKT3, DEK, PRKD2, DOT1L, GLI1, TLR4, SUPT5H, CEBPG, SLC16A7, YWHAZ, SMARCA2, PPIB, YWHAB, HSPA5, CDK6, AURKB, UTP6, INPP4B, FOXQ1, SELENOH, LMNB1, YAP1, FOXM1, FIS1, ECT2, PHB2, PSMD14, GRSF1, MDK, RNASEH2B, LIN54, UBE2V1, HNRNPD, TSC22D1, CCNA2, SRF, ESPL1, ENO1, PSMA5, TPP1, KDM2B, MAP2K3, E2F3, EHMT2, RBM39, SGK1, DNMT3A, ZMPSTE24, ATG12, RAD51C, MCL1, MAD2L1, TPX2, XPC, KIF20A, FGF21, UBE2N, ASAH1, PTEN, BCL3, NIPA2, JPT1, SUZ12, GMPS, ANXA5, ZFX, HIF1A, CUX1, TTK, ELAVL1, SDC1, FNTB, EIF4EBP1, SLC25A5, CARM1, WNT7B, HELLS, ASPH, TBX3, MYBBP1A, WIPI1, YY1, KIF2C, PIR, MEF2A, S100A6, BMI1, SIX1, SMC1A, LOX, WRN, CSNK1A1, PON1, SYT1, PRPF19, UHRF1, IMMT, NPM1, FERMT2, RPS9, PAPSS2, SIRT1, VDR, HMGB2, EPAS1, MYBL2, DNMT3B, HNRNPA1, FOXO3, MUC4, HNRNPAB, NTN4, HDAC7, NRF1, UBE2I, ZMYND11, MMP9, XIAP, EPOR, RANBP9, CDC45, MAEL, ORC1, OXTR, BLVRA

Column: Table_1.xlsx-Supplementary_S1-Unnamed_16
Genes (313): CDKN2A, TAGLN, ENTPD7, CDKN1C, ASXL2, NLRX1, RTN4, PITX1, SALL1, PEX19, RBPJ, TLR2, LY6D, NOLC1, POU5F1, MCRS1, RUNX1, RPL11, KNDC1, ULK3, CYBB, YPEL3, PRKCH, ETS2, HIPK2, PIN1, CXCL1, SIAH1, CAVIN1, ARG2, LPAR1, GATA4, GRK4, NDST2, TYK2, CARF, MAPK1, ZFP36, IL1R1, RPS6KB1, CEBPB, DPP4, MAST1, RASSF1, IRF5, ABCB1, SLC13A3, DUSP1, HBP1, ATRAID, EID3, PGR, NDRG1, IRF3, XPO1, CDK5R1, SP1, WNT5A, CCN2, PTGS2, MORC3, ERRFI1, BRAF, TBPL1, RBL1, ERVW-1, NQO1, BNIP3L, ITPR1, CREG1, ITPR3, IL1A, ETV6, PCGF2, IFI16, PLA2G2A, RASSF5, GDF15, SFRP1, GRIK2, PROX1, CXCR2, E2F1, SUMO3, DYRK1A, DAO, ASF1A, NRSN2, IGFBP1, CCND1, NFKBIA, PEA15, SPOP, FANCD2, GRK6, MNX1, TP63, BHLHE40, STAT6, FOXO1, EEF1E1, SRSF1, TOP3A, ITGB3, ENG, STAT5A, ATR, SMAD3, ING5, PRODH, TGFB1I1, SELENBP1, CCN6, CTNNB1, IKBKG, NINJ1, STAG2, BLK, IFNG, BCL2, STAT3, PDZD2, E2F7, NRAS, SOX5, SMARCB1, AAK1, CAV1, ETS1, TOM1, ARID4B, FBXO31, ATF6, ERBB2, BTG1, MAP3K7, PHB1, PRKCD, PNPT1, GJA1, MAPKAPK5, BTG2, HEPACAM, CAPNS1, TLR10, NOTCH3, IL6, CHD5, NCAPH2, HDAC1, VENTX, MAPK12, MAPK14, LIMK1, BCL2L2, PIM1, MXD4, ARID1A, FGFR3, ZCCHC10, SUMO2, HIRA, HK3, LAYN, STK40, SMAD5, CDC6, RBL2, FOXA1, HNRNPC, BCLAF1, CEACAM1, SYK, HSPA9, NOTCH1, MATK, MAD1L1, TRIM28, ALOX15B, KLF4, PDCD10, CD82, ADCK5, MDP1, TP53BP2, VCAN, RELB, CDKN2B, SPI1, GEMIN2, ITSN2, ACKR1, GADD45G, AKT1, SIN3B, MVP, STAT5B, IRF7, CDK5, PINX1, FGFR1, SOCS1, LATS2, PURB, EGR2, EHF, CASP2, PML, SERPINE1, CDK18, FBXO22, PEBP1, KDM6B, MAP2K2, MAP3K14, ABI3, BMPR2, RAP1GAP, FASN, HMGA2, MAP2K7, TMEM9B, PPP2R1A, DHCR24, TNFSF15, SIK1, SOX1, ATXN10, MCU, RRP8, ATG10, ATRX, SORBS2, MOS, MAP2K1, CHEK1, BIN1, CDKN1A, CHEK2, ARF1, AR, MAP3K5, PIK3R5, NUAK1, NADK, EP300, USP28, WIF1, SLC5A2, RB1, FASTK, SERPINB2, MINK1, SSX2, NEK4, PDGFB, TXNIP, RARB, NOX1, CCL2, CKB, RELA, PDIK1L, ROMO1, MT1G, FOXP3, RBP1, JUNB, MAP2K6, ITPKB, MOB3A, HMGA1, FOXO4, HOPX, TIGAR, TOP1, SREBF1, KAT5, PMVK, AXL, IGFBP3, PI4KB, EWSR1, PAK4, SFN, CD34, TP53BP1, MVK, TP53, TGFBI, ING2, DHRS2, PAK2, KCNA1, PDPK1, SOD2, POU3F1, GNG11, WNT16, ESRRB, DLC1, OTX2, STK4, SMURF2, NF2, SLC31A2, ARPC1B, AGT, CHUK, PPARG, PTTG1, MEN1, AHR

Column: Table_1.xlsx-Supplementary_S1-Unnamed_17
Genes (57): ING1, FBXO4, BAP1, IGFBP7, EGLN1, RNASEL, DMTF1, XAF1, MST1, STAT1, JAK2, HTRA1, CLCA2, SPIN1, PLA2R1, RBM38, MAVS, PPP2R5A, CDKN2AIP, ARID1B, RAF1, GNMT, STK32C, HRAS, RPS14, OGT, ARRB1, PRKD1, ITGB4, KEAP1, EIF2AK2, MME, METTL14, SMAD1, CPEB1, MAP3K6, IRF1, TP53INP1, ORAI1, MARCKS, ITPK1, ABI3BP, NOX4, IGFBP5, RPTOR, DDB2, UBTD1, ITPR2, MEOX1, BRD7, GKN1, TLR3, SOX2, PBRM1, SPARC, BMP4, CDKN1B

Column: Table_1.xlsx-Supplementary_S1-Unnamed_20
Genes (279): HNRNPD, GAPDH, ABCC6, HIVEP1, HS2ST1, MRTFB, ELOA, FOXM1, MCL1, LAMP2, EHMT2, APEX1, INPP4B, TSC22D1, SYT7, MTOR, DUSP16, GSK3A, MRTFA, SETD1A, FLT1, PRKDC, AURKB, UBE2C, ENDOG, ANAPC1, AKAP4, CDK1, MCM7, PLD2, TFG, CCNA2, GLI1, DUSP6, SMAD2, RRM1, CTNNAL1, SUPT5H, KDM5B, RBX1, PLK1, RBP2, KDM2B, MAPK9, UBE2I, PTEN, SKP2, HSF1, PON1, SUV39H1, IRAK4, WWP1, PARK7, CD28, WEE1, HSP90AB1, ZMAT3, ZMYND11, WNT7B, USP1, ZNF217, NCAPG2, MAF, HJURP, CCNB1, SYT1, MCM3AP, PATZ1, FOXO3, HELLS, DKC1, NBN, SAMHD1, P3H1, XPC, ZNF207, PRKAA2, WSB1, PIR, ELAVL1, ANLN, DHX9, KRT19, LIMA1, MAD2L1, NUAK2, BCL2L1, COX5B, TWIST2, KDR, KIF20A, CLU, PPARGC1A, JPT1, UBE2N, CUL4B, LBR, TYMS, ESPL1, CBX8, AGO2, MED12, TRDMT1, CSNK2A1, CUX1, RBM39, KDM1A, WIPI1, PYGL, TXN, BLVRA, JUN, HNRNPA1, LATS1, MUC4, CIT, GSK3B, MAGOHB, YAP1, CDK4, MMP7, TBX3, RASSF4, ILK, NFE2L2, ORC1, TGFBR1, NEK6, HOXA9, DDIT4, ATG7, CPT1C, LPAR3, CNOT6L, MAGEA2, TERF2, TRPM8, FOXQ1, MMP9, AKT3, BIRC5, SIX1, MYBL2, ASPH, DUSP3, GPC3, ID1, ALDOA, WRN, RAD51C, PHB2, SRF, FBXW11, SOX4, YBX1, KIFC1, BMS1, ATG4D, LIN54, TNFSF13, SMG1, PRKN, SLC52A1, SRSF3, MYD88, UBE2V1, TLR8, TPR, TGFB2, DICER1, RACK1, HNRNPA3, STN1, CIP2A, CTSB, LCN2, UBE3A, FOS, MAP4K1, SMAD6, CNOT6, ME1, MYLK, KCNJ12, MDC1, RRM2, RAD23B, RECK, SDC1, TRPM7, ZDHHC3, MARCHF5, SENP7, AURKA, PPP1R13B, BECN1, PSMB5, BMI1, BCL11B, STUB1, PHGDH, DPY30, AKR1B1, TBX2, AKTIP, HMGB1, YWHAB, TTK, GTSE1, EIF4G2, RACGAP1, CDH1, NLK, HMGB2, TBK1, NEK2, PSMD14, NSUN2, HAUS4, BUB1B, BUB1, TERT, TLR4, AKT1S1, LOX, FERMT1, SIRT7, ATG5, NUDT5, PINK1, DUSP21, BRIP1, DNMT3A, SIRT2, FXN, DDAH2, TWIST1, PTPN6, TPX2, SIRT1, HSP90AA1, PPM1B, CYP26A1, DEPTOR, TEAD1, TRRAP, ZMPSTE24, GMNN, CLPP, CKAP2, FIS1, DTL, TP53I3, EPHA3, AGR2, PSMB1, FOXP1, HMGCR, RECQL4, GRN, HAS1, LGALS3, MDK, UBE2V2, KIF11, SELENOH, WT1, ATM, PARP1, EPAS1, PSMA2, CDC45, SAT2, FSCN1, EGFR, ERCC1, BAG3, HDAC2, NR1H2
